Paper: PMC11954816
Source: Rummagene, which extracts columns of genes from supplementary tables. Genes are given as human symbols even where the study used another organism, and not in the table's order.

Column: mmc2.xlsx-2-13-Unnamed_9
Genes (26): MLH1, GPR88, ATP5MJ, CREB5, MUC16, MYO9B, LRP1B, BCL2, FAM89A, ROR2, MSI2, DPT, SLC6A4, TENM2, SH3TC1, CYP24A1, CYP2S1, PTPN14, TIGIT, GRIP1, PLCB1, EMID1, TBXAS1, NSRP1, WNT5B, PNPLA1
